Paper: PMC12866144
Gene lists read by software from the paper's tables and supplementary files (Rummagene). Names were converted to human gene symbols, whatever the organism studied; row order is not kept.

Column: mmc3.xlsx-Sheet1-Table_S2_List_of_genes_that_comprehend_the_TP53_AML_signature_generated_in_this_manuscript
Genes (152): ABHD14B ALDH1A1 ALPL ANKHD1 ANKHD1-EIF4EBP3 ATG10 ATG12 ATOX1 ATPAF2 BACE2 BEND4 C5orf15 C5orf24 CALN1 CAMLG CD109 CD320 CD59 CDC20 CDC23 CDC42BPA CEACAM1 CEP120 CHI3L1 CLEC4D CLINT1 CNOT8 COL18A1 COL5A1 COMMD10 CRTAP CRYZL1 CSNK1A1 DCLRE1A DCTN4 DCUN1D5 DDB2 DEPDC1 DNAJC6 DTWD2 DYM DYRK3 EDA2R EIF2S3 EIF4EBP3 ERAP1 FAM13B FBXL17 FHDC1 G3BP1 GATAD1 GCLM GSKIP GSTK1 H1-0 HARS1 HARS2 HEMGN HINT1 HNRNPA0 HPGD KDM3B LNPEP MATR3 MED7 MREG MRPL22 MRPL45 MYH10 NAV1 NDRG3 NDST1 NDUFB5 NICN1 NKIRAS2 NOA1 NR3C1 NUDT7 OAF OLFM4 OPTN PAIP2 PAWR PCBD2 PEAR1 PFDN1 PFKM PGGT1B PHKA1 PHLDA3 PIM1 PPFIA1 PPP2CA PRR5 PSMG1 PTGR3 PTK2 PTPN2 PTPRM PWWP2A RAD50 RBM22 RBM27 REXO2 RNF135 RPL15 RPL22L1 RPL26 RPS14 SACK1D SAP30L SEMA3C SEMA7A SH3BP5 SLC25A46 SLC29A2 SLC43A3 SPATA24 SPON1 SPRY1 SPTBN2 SRP19 SRRD STARD8 SUSD3 TAL1 TBC1D12 TBC1D4 TCERG1 TCOF1 TGS1 TIAM1 TIMP3 TMED7 TMEM106A TNIK TSPAN5 UBE2D2 UROD WDR55 XTBD1 ZCCHC10 ZIK1 ZMAT2 ZNF18 ZNF277 ZNF614 ZNF615 ZNF677 ZNF793 ZNF90 ZSWIM7

Column: mmc6.xlsx-Sheet1-Unnamed_17
Genes (1196): AARS1 ABHD10 ABHD13 ABHD17B ABHD2 ABI1 ABI2 ABL1 ABR ABRAXAS2 ACAP2 ACLY ACOT7 ACOX3 ACSL3 ACTR2 ACTR3 ACVR2A ADAM10 ADAM17 ADAR ADAT1 ADCK1 ADGRV1 ADK ADPRM ADRA2A ADSS2 AEBP2 AEN AFF3 AFG2B AFG3L2 AFTPH AGO3 AGO4 AGTPBP1 AHR AHRR AK9 AKIRIN1 ALG10B ALG13 AMD1 AMFR AMN1 ANAPC1 ANAPC10 ANGEL1 ANKMY1 ANKRD11 ANKRD18B ANKRD29 ANKRD37 ANKRD50 ANO6 ANTXR2 ANXA2 ANXA4 ANXA5 AP1G1 AP3M1 APBB1IP APPBP2 ARCN1 ARF1 ARHGEF11 ARHGEF7 ARID4A ARID5A ARK2N ARL3 ARL4A ARMC8 ARPC1A ARPC3 ARPC5 ARRDC4 ASAP1 ASH2L ASPH ASPSCR1 ASXL2 ATAD3B ATF5 ATG2B ATL3 ATP10D ATP11B ATP13A3 ATP1A1 ATP2C1 ATP5F1E ATP5PD ATP6AP2 ATP6V0A1 ATP6V0B ATP6V0D1 ATP6V0E1 ATP6V1E1 ATRAID AVEN AVL9 AZIN1 B3GALNT2 B3GLCT BACH1 BAX BAZ1B BBC3 BBIP1 BBS12 BCKDHB BCL2L1 BCLAF1 BET1 BICD2 BIN3 BIRC2 BLOC1S6 BLTP1 BLTP3B BPNT2 BPTF BRAF BRD1 BRD4 BSPH1 BTAF1 BTBD9 C11orf58 C18orf54 C1D C1GALT1 C1orf202 C1orf53 C21orf91 C22orf39 C2orf69 C6orf120 C6orf141 C6orf89 C8orf34 C9orf72 CA8 CAAP1 CAB39 CACUL1 CALB1 CANT1 CAPN7 CAPZA2 CARNMT1 CASP3 CAT CBLB CBR4 CCDC107 CCDC126 CCDC18 CCDC40 CCDC86 CCM2 CCNA2 CCNG1 CCNH CCNL1 CCSAP CCT6B CD164 CD44 CDC42 CDK11A CDK17 CDK19 CDK8 CDKN1A CDS2 CDV3 CEBPG CENPE CEP44 CEP85L CFAP298-TCP10L CFL2 CFTR CHKA CHLSN CHMP2B CHMP3 CHPF2 CHRNB3 CHTOP CHURC1-FNTB CIBAR1 CITED2 CKAP2 CKS2 CLASP2 CLEC7A CLINT1 CLN5 CLOCK CMIP CMTM6 CNBP CNIH3 CNMD CNOT6L COIL COL14A1 COMMD9 COPB2 COPE COPS3 COQ10A COQ10B COQ2 COQ7 COQ8A COX20 CPQ CPSF6 CPSF7 CPT2 CRBN CREBRF CREM CRK CRKL CRNKL1 CRPPA CSDE1 CSGALNACT2 CSNK1G3 CUL5 CYC1 CYCS CYRIB D2HGDH DAOA DAZAP2 DCAF17 DCLRE1B DCP1B DCP2 DCUN1D2 DDB2 DDHD1 DDI2 DDX19A DDX21 DDX3Y DDX5 DDX59 DENND1B DENND4A DENND4C DENND5A DENR DEPDC1B DERA DERL2 DGLUCY DHRS12 DHRS7 DHX29 DLEU7 DNAAF9 DNAI7 DNAJB11 DNAJB2 DNAJC13 DNAJC18 DNAJC25-GNG10 DORIP1 DPYS DRC8 DSE DST DTD1 DTNBP1 DTWD2 DUSP3 DZIP1 E2F6 ECD ECPAS EDA2R EDEM1 EDEM3 EDN2 EED EEF1AKMT1 EEF1AKMT2 EEF1B2 EFR3A EIF2AK3 EIF4EBP2 EIF4G2 EIF5 EIF5A ELL2 ELMO2 ELMOD2 ELOVL4 ELOVL5 ENGASE ENOSF1 ENPP2 ENPP5 ENTPD4 EPC1 EPC2 EPS15L1 ERAP1 ERCC6L2 ERI1 ERICH6B ERLIN2 ERMAP ERP44 ESYT2 ETNK1 ETS1 EVA1C EXOC5 EXOSC3 EXT1 EXT2 FAABTP FAM110B FAM124A FAM135B FAM174A FAM20B FAM221A FAM234A FAM3C FAM76A FAM91A1 FAR1 FARP2 FBXL17 FBXL4 FBXL5 FBXO10 FBXO31 FBXO4 FBXO7 FBXO8 FBXW4 FBXW7 FEM1C FER FGFR1OP2 FIG4 FLII FNDC3A FNDC3B FOXN2 FOXN3 FOXO3 FOXP1 FRAT2 FRMD8 FRY FSD1L FUNDC2 FZD6 GADD45A GALNT1 GAN GANAB GAS2L3 GAS6 GBE1 GCLC GCNT2 GDF9 GEN1 GFPT1 GGA3 GGH GHITM GIGYF2 GINM1 GLB1 GLO1 GLOD4 GLRX2 GLS GLYATL1 GLYR1 GML GNAQ GNB4 GNE GNG5 GOLGB1 GOLPH3 GORASP2 GOSR1 GPATCH2 GPCPD1 GPHRA GRB2 GRHL2 GRK7 GSTO1 GTF2H1 GXYLT1 H2AC18 H2AC6 H2BC26 HACD4 HBS1L HCFC1 HDGFL1 HDIP1 HECTD1 HECTD2 HEMK2 HERC3 HERC4 HERPUD1 HEXA HEXB HGH1 HGSNAT HINT3 HIPK3 HIVEP2 HM13 HMGB1 HMGB2 HMGCL HMGCR HMGN1 HMGXB4 HNRNPA3 HNRNPAB HNRNPH1 HNRNPR HNRNPU HORMAD2 HPS3 HPS5 HSD17B12 HSD17B4 HSDL2 HSPA5 HSPH1 HYOU1 ICE2 IDH2 IER5 IFIH1 IFIT1B IFNAR1 IFT70A IFT70B IFT74 IGFBP7 IKZF1 IKZF5 IL17D IL1R1 ILDR1 IMMP2L IMP3 ING2 INO80 INTS12 IPMK IPO5 IQGAP1 IQGAP2 IRAK3 IRAK4 IRF2 IRF2BPL IRF4 ITGA4 ITPRID2 ITPRIP ITSN1 IVNS1ABP JAK1 KANSL2 KANSL3 KANTR KCMF1 KCNB2 KCNMA1 KCTD20 KDELR2 KDM1B KDM3A KDM3B KHNYN KIAA0232 KIAA0825 KIF1B KIF27 KIF5B KIF9 KLF7 KLHL2 KLHL20 KLRG1 KNL1 KPNA1 KPNA4 KRIT1 L3MBTL1 LACC1 LACTB LACTB2 LARP1 LARP1B LATS2 LCORL LEPROT LGALS3 LGALSL LGI1 LGR5 LMBRD2 LMNTD1 LMO4 LOC128125822 LONRF1 LRP12 LRRC34 LRRC47 LRRC57 LRRC58 LRRC8B LRRFIP1 LRRK2 LTO1 LYST LZTS1 MACO1 MAFG MAFK MAGOH MAML1 MAN1A2 MAN2C1 MANBA MANBAL MAP2K1 MAP3K2 MAP3K20 MAP3K8 MAP3K9 MAPK1IP1L MAPK6 MAPK8 MAPKAPK2 MAPRE2 MARK3 MAT2B MATCAP1 MATCAP2 MBD3 MBD3L3 MBNL1 MCL1 MCM9 MDM2 ME2 MED23 MED30 MED4 MESD METTL4 MFF MFN2 MFSD6 MGA MGRN1 MIB1 MIER1 MINDY3 MIS18BP1 MKRN1 MKRN2 MLX MOV10 MPPE1 MRPL12 MRPL19 MRPS30 MRRF MS4A13 MSI2 MSL1 MSL2 MSRA MTBP MTDH MTERF3 MTHFD2 MTHFD2L MTHFSD MTMR3 MTMR6 MTX1 MXD1 MYO6 MYOCOS N4BP2L1 NAB1 NBN NCALD NCK1 NCOA2 NCOA5 NDEL1 NDFIP1 NDUFAF4 NDUFAF5 NDUFAF6 NEK1 NEK3 NEK9 NEMP2 NET1 NF2 NFE2L2 NFKB1 NFYA NFYB NGRN NIF3L1 NIN NIPAL2 NIPBL NKIRAS1 NMI NOAZFP NOP14 NPBWR1 NPC1 NR1D2 NR2C1 NR4A2 NRBF2 NRBP1 NRG1 NRIP1 NRL NSD2 NTM NUBPL NUDCD1 NUDCD3 NUDT16 NUDT4 NUFIP1 NUP98 OPA1 OSBP OSER1 OXSM P2RX4 PABPN1 PACS2 PAF1 PAG1 PAIP1 PAK2 PAK5 PAN3 PAPSS1 PARP4 PCBP2 PCDH15 PCDHGA8 PCMT1 PCNA PDCD4 PDCL3 PDE7A PDE7B PDIA3 PDK1 PDLIM5 PDS5B PDZD2 PDZD7 PEDS1 PELI1 PELI2 PER2 PEX1 PGD PGF PGP PGPEP1 PHACTR1 PHC3 PHF20L1 PHIP PHLDA3 PHTF1 PI4K2B PIGBOS1 PIGG PINX1 PIP4P1 PKNOX1 PLAC8 PLAGL1 PLK3 PLXDC2 PNPLA8 POLI POLR1D POLR3B POM121 PPID PPIL4 PPM1A PPP1CC PPP2R2D PPP3CC PPP3R1 PPP4R1 PPP4R3A PPP4R3B PPRC1 PREP PREPL PRKAR1A PRKRA PRMT2 PRMT6 PRMT9 PRPF38B PRRC2C PRXL2C PSKH1 PSMB4 PSMD6 PSMD7 PSPC1 PSTK PTGER2 PTGFRN PTK2 PTP4A1 PTPN1 PUF60 PURB PVR PWP1 PXDNL QRICH1 R3HCC1L RAB1A RAB22A RAB27A RAB2A RAB3C RAB5A RAB6A RAB7A RABGEF1 RAD21 RAD23B RAD50 RALB RALBP1 RANBP2 RAP1B RAP1GDS1 RAPGEF2 RAPGEF6 RASA2 RASGRP3 RBAK-RBAKDN RBBP6 RBL2 RBM22 RBM26 RBM3 RBM33 RBM39 RBM6 RBPMS RC3H1 RCBTB1 RCC1L RDH14 RELL1 REPS1 RERE RESF1 REV1 REV3L REXO1 RHEB RHOA RIC1 RICTOR RIIAD1 RIPK2 RLF RMDN2 RNASE2 RNASEH2B RNF130 RNF141 RNF146 RNF170 RNF187 RNF19B RNF213 RNF220 RNLS RNPEP RORA RP2 RPAP3 RPF1 RPF2 RPL10A RPL13 RPL35 RPL39L RPRD1A RPRD1B RPS19 RPS20 RPS27L RPS6KA5 RPS6KB1 RRBP1 RRM2B RSBN1L RSPO2 RUBCNL RUFY1 RUFY2 RUNX1T1 RWDD4 SAMD13 SARS1 SC5D SCAF11 SCAND1 SCFD1 SDC2 SDHC SEC16A SEC24D SEC61A1 SECISBP2 SELENOK SEMA6D SENP1 SENP2 SENP5 SENP8 SERGEF SERINC3 SERINC5 SERPINI1 SESN1 SESTD1 SETX SF1 SF3B5 SFPQ SFT2D2 SFT2D3 SFTPA1 SGMS1 SGO2 SH3GLB1 SHCBP1 SIAH2 SIDT2 SIK3 SKAP2 SLAIN2 SLC16A7 SLC17A5 SLC22A15 SLC22A2 SLC25A13 SLC25A33 SLC26A7 SLC30A5 SLC35A1 SLC35B3 SLC35H1 SLC39A10 SLC46A3 SLC4A10 SLC4A1AP SLC60A2 SLC67A2 SLC71A1 SLC7A1 SLC9A1 SLCO4C1 SLCO5A1 SLITRK1 SLTM SMAD4 SMAP1 SMARCAD1 SMARCD1 SMCHD1 SMCR8 SMIM14 SMIM19 SMIM26 SMIM28 SMIM3 SMLR1 SMPD1 SNRNP48 SNRPD1 SNTB1 SNTG1 SNX14 SNX2 SNX5 SORBS2 SOX17 SP1 SPAG1 SPART SPATA2 SPCS3 SPG11 SPG21 SPG7 SPRED1 SPTB SPTSSA SREK1 SRGN SRP14 SRPK2 SRSF1 SRSF10 SRSF5 SRSF8 SSBP2 SSPN ST18 STAG1 STAM2 STAT3 STIL STK10 STK17A STK3 STK38L STMN2 STPG4 STRAP STRN3 STX12 STX7 STXBP3 SUB1 SUCO SUDS3 SUGCT SUMF2 SUMO2 SUMO3 SUPT3H SUSD1 SUSD6 SYBU SYNE1 SYNJ1 TAB2 TACR1 TADA1 TADA2B TAF1D TAF4 TAF8 TAPT1 TARS3 TASOR TATDN2 TBC1D1 TBC1D12 TBC1D14 TBC1D5 TBCA TBK1 TCAIM TCF12 TDP1 TENT2 TERF2 TET2 TGFA THAP12 THNSL1 THOC7 TM7SF3 TM9SF2 TMA16 TMC2 TMCC1 TMED10 TMEM117 TMEM123 TMEM131 TMEM132B TMEM135 TMEM170B TMEM18 TMEM181 TMEM250 TMEM33 TMEM42 TMEM47 TMEM65 TMEM87B TMOD3 TNFAIP3 TNFRSF10B TNFRSF10D TNFRSF11B TNFRSF19 TNKS TNKS2 TNRC6A TOM1L2 TOP1 TOR1AIP1 TOR2A TP53BP2 TP53INP2 TPT1 TRAF1 TRAM1 TRAPPC10 TRAPPC8 TRIAP1 TRIM24 TRIM36 TRIM4 TRIM55 TRIM66 TRIP11 TRMT1L TRMT44 TRNT1 TRPS1 TSG101 TSLIG2 TSPAN3 TTC17 TTC23 TUBA1A TUBE1 TUG1 TUT7 TXN2 TXNDC12 TXNL1 TXNL4A U2AF1L4 U2SURP UBA2 UBAC2 UBASH3B UBE2L3 UBE2N UBE2V1 UBE2Z UBP1 UBR4 UBXN2A UBXN4 UCK1 UGGT1 USO1 USP11 USP13 USP14 USP3 USP30 USP36 UTP18 UTY UVSSA VAMP1 VAPA VCP VCPIP1 VDAC2 VPS13B VPS13C VPS26C VPS35 VPS37A VPS39 VPS54 VRK2 VTI1B WAPL WARS1 WASHC4 WBP11 WDFY2 WDR13 WDR41 WDR43 WDR45B WDR70 WHAMM WWOX WWP1 WWP2 XPC XPO4 XPOT XRN2 XRRA1 YAF2 YARS2 YBEY YBX1 YBX3 YEATS2 YEATS4 YIPF4 YPEL5 YTHDF3 YWHAB YWHAG YWHAQ ZBTB20 ZBTB24 ZBTB26 ZC3H6 ZCCHC7 ZDHHC20 ZFAND6 ZFPM2 ZKSCAN1 ZMIZ2 ZNF138 ZNF141 ZNF19 ZNF211 ZNF217 ZNF219 ZNF254 ZNF274 ZNF280D ZNF302 ZNF318 ZNF337 ZNF33A ZNF343 ZNF391 ZNF417 ZNF438 ZNF487 ZNF558 ZNF562 ZNF582 ZNF592 ZNF596 ZNF597 ZNF616 ZNF639 ZNF644 ZNF675 ZNF706 ZNF717 ZNF763 ZNF766 ZNF77 ZNF776 ZNF800 ZNF891 ZNRF2 ZRANB1

Column: mmc6.xlsx-Sheet1-Unnamed_18
Genes (1196): AARS1 ABHD10 ABHD13 ABHD17B ABHD2 ABI1 ABI2 ABL1 ABR ABRAXAS2 ACAP2 ACLY ACOT7 ACOX3 ACSL3 ACTR2 ACTR3 ACVR2A ADAM10 ADAM17 ADAR ADAT1 ADCK1 ADGRV1 ADK ADPRM ADRA2A ADSS2 AEBP2 AEN AFF3 AFG2B AFG3L2 AFTPH AGO3 AGO4 AGTPBP1 AHR AHRR AK9 AKIRIN1 ALG10B ALG13 AMD1 AMFR AMN1 ANAPC1 ANAPC10 ANGEL1 ANKMY1 ANKRD11 ANKRD18B ANKRD29 ANKRD37 ANKRD50 ANO6 ANTXR2 ANXA2 ANXA4 ANXA5 AP1G1 AP3M1 APBB1IP APPBP2 ARCN1 ARF1 ARHGEF11 ARHGEF7 ARID4A ARID5A ARK2N ARL3 ARL4A ARMC8 ARPC1A ARPC3 ARPC5 ARRDC4 ASAP1 ASH2L ASPH ASPSCR1 ASXL2 ATAD3B ATF5 ATG2B ATL3 ATP10D ATP11B ATP13A3 ATP1A1 ATP2C1 ATP5F1E ATP5PD ATP6AP2 ATP6V0A1 ATP6V0B ATP6V0D1 ATP6V0E1 ATP6V1E1 ATRAID AVEN AVL9 AZIN1 B3GALNT2 B3GLCT BACH1 BAX BAZ1B BBC3 BBIP1 BBS12 BCKDHB BCL2L1 BCLAF1 BET1 BICD2 BIN3 BIRC2 BLOC1S6 BLTP1 BLTP3B BPNT2 BPTF BRAF BRD1 BRD4 BSPH1 BTAF1 BTBD9 C11orf58 C18orf54 C1D C1GALT1 C1orf202 C1orf53 C21orf91 C22orf39 C2orf69 C6orf120 C6orf141 C6orf89 C8orf34 C9orf72 CA8 CAAP1 CAB39 CACUL1 CALB1 CANT1 CAPN7 CAPZA2 CARNMT1 CASP3 CAT CBLB CBR4 CCDC107 CCDC126 CCDC18 CCDC40 CCDC86 CCM2 CCNA2 CCNG1 CCNH CCNL1 CCSAP CCT6B CD164 CD44 CDC42 CDK11A CDK17 CDK19 CDK8 CDKN1A CDS2 CDV3 CEBPG CENPE CEP44 CEP85L CFAP298-TCP10L CFL2 CFTR CHKA CHLSN CHMP2B CHMP3 CHPF2 CHRNB3 CHTOP CHURC1-FNTB CIBAR1 CITED2 CKAP2 CKS2 CLASP2 CLEC7A CLINT1 CLN5 CLOCK CMIP CMTM6 CNBP CNIH3 CNMD CNOT6L COIL COL14A1 COMMD9 COPB2 COPE COPS3 COQ10A COQ10B COQ2 COQ7 COQ8A COX20 CPQ CPSF6 CPSF7 CPT2 CRBN CREBRF CREM CRK CRKL CRNKL1 CRPPA CSDE1 CSGALNACT2 CSNK1G3 CUL5 CYC1 CYCS CYRIB D2HGDH DAOA DAZAP2 DCAF17 DCLRE1B DCP1B DCP2 DCUN1D2 DDB2 DDHD1 DDI2 DDX19A DDX21 DDX3Y DDX5 DDX59 DENND1B DENND4A DENND4C DENND5A DENR DEPDC1B DERA DERL2 DGLUCY DHRS12 DHRS7 DHX29 DNAAF9 DNAI7 DNAJB11 DNAJB2 DNAJC13 DNAJC18 DNAJC25-GNG10 DORIP1 DPYS DRC8 DSE DST DTD1 DTNBP1 DTWD2 DUSP3 DZIP1 E2F6 ECD ECPAS EDA2R EDEM1 EDEM3 EDN2 EED EEF1AKMT1 EEF1AKMT2 EEF1B2 EFR3A EIF2AK3 EIF4EBP2 EIF4G2 EIF5 EIF5A ELL2 ELMO2 ELMOD2 ELOVL4 ELOVL5 ENGASE ENOSF1 ENPP2 ENPP5 ENTPD4 EPC1 EPC2 EPS15L1 ERAP1 ERCC6L2 ERI1 ERICH6B ERLIN2 ERMAP ERP44 ESYT2 ETNK1 ETS1 EVA1C EXOC5 EXOSC3 EXT1 EXT2 FAABTP FAM110B FAM124A FAM135B FAM174A FAM20B FAM221A FAM234A FAM3C FAM76A FAM91A1 FAR1 FARP2 FBXL17 FBXL4 FBXL5 FBXO10 FBXO31 FBXO4 FBXO7 FBXO8 FBXW4 FBXW7 FEM1C FER FGFR1OP2 FIG4 FLII FNDC3A FNDC3B FOXN2 FOXN3 FOXO3 FOXP1 FRAT2 FRMD8 FRY FSD1L FUNDC2 FZD6 GADD45A GALNT1 GAN GANAB GAS2L3 GAS6 GBE1 GCLC GCNT2 GDF9 GEN1 GFPT1 GGA3 GGH GHITM GIGYF2 GINM1 GLB1 GLO1 GLOD4 GLRX2 GLS GLYATL1 GLYR1 GML GNAQ GNB4 GNE GNG5 GOLGB1 GOLPH3 GORASP2 GOSR1 GPATCH2 GPCPD1 GPHRA GRB2 GRHL2 GRK7 GSTO1 GTF2H1 GXYLT1 H2AC18 H2AC6 H2BC26 HACD4 HBS1L HCFC1 HDGFL1 HDIP1 HECTD1 HECTD2 HEMK2 HERC3 HERC4 HERPUD1 HEXA HEXB HGH1 HGSNAT HINT3 HIPK3 HIVEP2 HM13 HMGB1 HMGB2 HMGCL HMGCR HMGN1 HMGXB4 HNRNPA3 HNRNPAB HNRNPH1 HNRNPR HNRNPU HORMAD2 HPS3 HPS5 HSD17B12 HSD17B4 HSDL2 HSPA5 HSPH1 HYOU1 ICE2 IDH2 IER5 IFIH1 IFIT1B IFNAR1 IFT70A IFT70B IFT74 IGFBP7 IKZF1 IKZF5 IL17D IL1R1 ILDR1 IMMP2L IMP3 ING2 INO80 INTS12 IPMK IPO5 IQGAP1 IQGAP2 IRAK3 IRAK4 IRF2 IRF2BPL IRF4 ITGA4 ITPRID2 ITPRIP ITSN1 IVNS1ABP JAK1 KANSL2 KANSL3 KANTR KCMF1 KCNB2 KCNMA1 KCTD20 KDELR2 KDM1B KDM3A KDM3B KHNYN KIAA0232 KIAA0825 KIF1B KIF27 KIF5B KIF9 KLF7 KLHL2 KLHL20 KLRG1 KNL1 KPNA1 KPNA4 KRIT1 L3MBTL1 LACC1 LACTB LACTB2 LARP1 LARP1B LATS2 LCORL LEPROT LGALS3 LGALSL LGI1 LGR5 LMBRD2 LMNTD1 LMO4 LOC124900217 LOC124902806 LOC128125822 LONRF1 LRP12 LRRC34 LRRC47 LRRC57 LRRC58 LRRC8B LRRFIP1 LRRK2 LTO1 LYST LZTS1 MACO1 MAFG MAFK MAGOH MAML1 MAN1A2 MAN2C1 MANBA MANBAL MAP2K1 MAP3K2 MAP3K20 MAP3K8 MAP3K9 MAPK1IP1L MAPK6 MAPK8 MAPKAPK2 MAPRE2 MARK3 MAT2B MATCAP1 MATCAP2 MBD3 MBD3L3 MBNL1 MCL1 MCM9 MDM2 ME2 MED23 MED30 MED4 MESD METTL4 MFF MFN2 MFSD6 MGA MGRN1 MIB1 MIER1 MINDY3 MIS18BP1 MKRN1 MKRN2 MLX MOV10 MPPE1 MRPL12 MRPL19 MRPS30 MRRF MS4A13 MSI2 MSL1 MSL2 MSRA MTBP MTDH MTERF3 MTHFD2 MTHFD2L MTHFSD MTMR3 MTMR6 MTX1 MXD1 MYO6 MYOCOS N4BP2L1 NAB1 NBN NCALD NCK1 NCOA2 NCOA5 NDEL1 NDFIP1 NDUFAF4 NDUFAF5 NDUFAF6 NEK1 NEK3 NEK9 NEMP2 NET1 NF2 NFE2L2 NFKB1 NFYA NFYB NGRN NIF3L1 NIN NIPAL2 NIPBL NKIRAS1 NMI NOAZFP NOP14 NPBWR1 NPC1 NR1D2 NR2C1 NR4A2 NRBF2 NRBP1 NRG1 NRIP1 NRL NSD2 NTM NUBPL NUDCD1 NUDCD3 NUDT16 NUDT4 NUFIP1 NUP98 OPA1 OSBP OSER1 OXSM P2RX4 PABPN1 PACS2 PAF1 PAG1 PAIP1 PAK2 PAK5 PAN3 PAPSS1 PARP4 PCBP2 PCDH15 PCDHGA8 PCMT1 PCNA PDCD4 PDCL3 PDE7A PDE7B PDIA3 PDK1 PDLIM5 PDS5B PDZD2 PDZD7 PEDS1 PELI1 PELI2 PER2 PEX1 PGD PGF PGP PGPEP1 PHACTR1 PHC3 PHF20L1 PHIP PHLDA3 PHTF1 PI4K2B PIGBOS1 PIGG PINX1 PIP4P1 PKNOX1 PLAC8 PLAGL1 PLK3 PLXDC2 PNPLA8 POLI POLR1D POLR3B POM121 PPID PPIL4 PPM1A PPP1CC PPP2R2D PPP3CC PPP3R1 PPP4R1 PPP4R3A PPP4R3B PPRC1 PREP PREPL PRKAR1A PRKRA PRMT2 PRMT6 PRMT9 PRPF38B PRRC2C PRXL2C PSKH1 PSMB4 PSMD6 PSMD7 PSPC1 PSTK PTGER2 PTGFRN PTK2 PTP4A1 PTPN1 PUF60 PURB PVR PWP1 PXDNL QRICH1 R3HCC1L RAB1A RAB22A RAB27A RAB2A RAB3C RAB5A RAB6A RAB7A RABGEF1 RAD21 RAD23B RAD50 RALB RALBP1 RANBP2 RAP1B RAP1GDS1 RAPGEF2 RAPGEF6 RASA2 RASGRP3 RBAK-RBAKDN RBBP6 RBL2 RBM22 RBM26 RBM3 RBM33 RBM39 RBM6 RBPMS RC3H1 RCBTB1 RCC1L RDH14 RELL1 REPS1 RERE RESF1 REV1 REV3L REXO1 RHEB RHOA RIC1 RICTOR RIIAD1 RIPK2 RLF RMDN2 RNASE2 RNASEH2B RNF130 RNF141 RNF146 RNF170 RNF187 RNF19B RNF213 RNF220 RNLS RNPEP RORA RP2 RPAP3 RPF1 RPF2 RPL10A RPL13 RPL35 RPL39L RPRD1A RPRD1B RPS19 RPS20 RPS27L RPS6KA5 RPS6KB1 RRBP1 RRM2B RSBN1L RSPO2 RUBCNL RUFY1 RUFY2 RUNX1T1 RWDD4 SAMD13 SARS1 SC5D SCAF11 SCAND1 SCFD1 SDC2 SDHC SEC16A SEC24D SEC61A1 SECISBP2 SELENOK SEMA6D SENP1 SENP2 SENP5 SENP8 SERGEF SERINC3 SERINC5 SERPINI1 SESN1 SESTD1 SETX SF1 SF3B5 SFPQ SFT2D2 SFT2D3 SFTPA1 SGMS1 SGO2 SH3GLB1 SHCBP1 SIAH2 SIDT2 SIK3 SKAP2 SLAIN2 SLC16A7 SLC17A5 SLC22A15 SLC22A2 SLC25A13 SLC25A33 SLC26A7 SLC30A5 SLC35A1 SLC35B3 SLC35H1 SLC39A10 SLC46A3 SLC4A10 SLC4A1AP SLC60A2 SLC67A2 SLC71A1 SLC7A1 SLC9A1 SLCO4C1 SLCO5A1 SLITRK1 SLTM SMAD4 SMAP1 SMARCAD1 SMARCD1 SMCHD1 SMCR8 SMIM14 SMIM19 SMIM26 SMIM28 SMIM3 SMLR1 SMPD1 SNRNP48 SNRPD1 SNTB1 SNTG1 SNX14 SNX2 SNX5 SORBS2 SOX17 SP1 SPAG1 SPART SPATA2 SPCS3 SPG11 SPG21 SPRED1 SPTB SPTSSA SREK1 SRGN SRP14 SRPK2 SRSF1 SRSF10 SRSF5 SRSF8 SSBP2 SSPN ST18 STAG1 STAM2 STAT3 STIL STK10 STK17A STK3 STK38L STMN2 STPG4 STRAP STRN3 STX12 STX7 STXBP3 SUB1 SUCO SUDS3 SUGCT SUMF2 SUMO2 SUMO3 SUPT3H SUSD1 SUSD6 SYBU SYNE1 SYNJ1 TAB2 TACR1 TADA1 TADA2B TAF1D TAF4 TAF8 TAPT1 TARS3 TASOR TATDN2 TBC1D1 TBC1D12 TBC1D14 TBC1D5 TBCA TBK1 TCAIM TCF12 TDP1 TENT2 TERF2 TET2 TGFA THAP12 THNSL1 THOC7 TM7SF3 TM9SF2 TMA16 TMC2 TMCC1 TMED10 TMEM117 TMEM123 TMEM131 TMEM132B TMEM135 TMEM170B TMEM18 TMEM181 TMEM250 TMEM33 TMEM42 TMEM47 TMEM65 TMEM87B TMOD3 TNFAIP3 TNFRSF10B TNFRSF10D TNFRSF11B TNFRSF19 TNKS TNKS2 TNRC6A TOM1L2 TOP1 TOR1AIP1 TOR2A TP53BP2 TP53INP2 TPT1 TRAF1 TRAM1 TRAPPC10 TRAPPC8 TRIAP1 TRIM24 TRIM36 TRIM4 TRIM55 TRIM66 TRIP11 TRMT1L TRMT44 TRNT1 TRPS1 TSG101 TSLIG2 TSPAN3 TTC17 TTC23 TUBA1A TUBE1 TUG1 TUT7 TXN2 TXNDC12 TXNL1 TXNL4A U2AF1L4 U2SURP UBA2 UBAC2 UBASH3B UBE2L3 UBE2N UBE2V1 UBE2Z UBP1 UBR4 UBXN2A UBXN4 UCK1 UGGT1 USO1 USP11 USP13 USP14 USP3 USP30 USP36 UTP18 UTY UVSSA VAMP1 VAPA VCP VCPIP1 VDAC2 VPS13B VPS13C VPS26C VPS35 VPS37A VPS39 VPS54 VRK2 VTI1B WAPL WARS1 WASHC4 WBP11 WDFY2 WDR13 WDR41 WDR43 WDR45B WDR70 WHAMM WWOX WWP1 WWP2 XPC XPO4 XPOT XRN2 XRRA1 YAF2 YARS2 YBEY YBX1 YBX3 YEATS2 YEATS4 YIPF4 YPEL5 YTHDF3 YWHAB YWHAG YWHAQ ZBTB20 ZBTB24 ZBTB26 ZC3H6 ZCCHC7 ZDHHC20 ZFAND6 ZFPM2 ZKSCAN1 ZMIZ2 ZNF138 ZNF141 ZNF19 ZNF211 ZNF217 ZNF219 ZNF254 ZNF274 ZNF280D ZNF302 ZNF318 ZNF337 ZNF33A ZNF343 ZNF391 ZNF417 ZNF438 ZNF487 ZNF558 ZNF562 ZNF582 ZNF592 ZNF596 ZNF597 ZNF616 ZNF639 ZNF644 ZNF675 ZNF706 ZNF717 ZNF763 ZNF766 ZNF77 ZNF776 ZNF800 ZNF891 ZNRF2 ZRANB1
